Paper: PMC1143700
Gene lists read by software from the paper's tables and supplementary files (Rummagene). Names were converted to human gene symbols, whatever the organism studied; row order is not kept.

Column: gni089.nxml--Fragments
Caption: yields for the nine aliquots containing sperm and the S16MDA2 product were 13–35 μg (**Table 2**)  Total copy number for nine genes (TOP1, P53, CYP1A1, C6orf195, ADCYAP1, PTEN, PMS2 and CAT) and the human DNA representative rate in each 50 μl MDA productTOP1P53CYP1A1PIK3CAC6orf195ADCYAP1PTENPMS2CATYield (μg)A.C.N./ngR.R. (%)
Genes (12): PMS2, TOP1, CYP1A2, PIK3CA, ADCYAP1, TP53, DKKL1, SHH, CAT, PTEN, MSH2, CYP1A1

Column: gni089.nxml--Unnamed_0
Genes (8): PMS2, TOP1, CYP1A1, ADCYAP1, TP53, PTEN, CAT, PIK3CA
